Gene lists read by software from the paper's tables and supplementary files (Rummagene). Names were converted to human gene symbols, whatever the organism studied; row order is not kept.

Genes (5): F2, ATP5PF, F7, F5, F3
Column: 41598_2024_Article_67513.nxml-Table_1-Generation_of_parents

Paper: PMC11319448
